Paper: PMC7668614 (part 3 of 7)
Gene lists read by software from the paper's tables and supplementary files (Rummagene). Names were converted to human gene symbols, whatever the organism studied; row order is not kept.

Column: pone.0242384.s075.xlsx-S18-LN-231-to-1oT-231_Up_DN-Gene_Symbol
Caption: cell line with FCs ≤ -1.25 and ≥ +1.25, relative to their 1° tumors (S13–**S18**)  Comprehensive information for proteomics for all six metastatic cell lines that fall within ≤ -1.25 and ≥ 1.25 linear fold change range relative to the primary tumors.(XLSX)  Click here for additional data file
Genes (1177): AATF ABCA3 ABCB11 ABCF1 ABRAXAS1 ABT1 ACADVL ACAP3 ACO2 ACOX1 ACSF3 ACTL6A ACTN1 ACTR1B ACYP2 ADAMTS1 ADCY3 ADGRF5 ADGRG6 ADK ADNP AFAP1 AFAP1L1 AFG3L2 AGFG1 AGPAT3 AK9 AKAP8L AKT3 ALCAM ALDH7A1 ALKBH2 ALKBH8 ALYREF AMOTL2 ANKRD13A ANKRD50 ANLN ANP32A ANXA3 APEH APIP APOBEC3B APRT AQR ARAP3 ARHGAP12 ARHGAP24 ARHGAP29 ARHGEF1 ARHGEF12 ARHGEF17 ARHGEF26 ARID1A ARID4A ARL6IP4 ARL6IP6 ARMC6 ARNT ARNT2 ARPC1A ASAP1 ASH2L ATAD2 ATAD3A ATIC ATP11C ATP13A3 ATP5MK ATRX ATXN2 AURKA BABAM1 BACC1 BACH1 BAG1 BANF1 BCAM BCL2L12 BCL6 BCL7A BCL9L BLM BLMH BLTP3A BMP2K BOD1 BOD1L1 BOP1 BRD4 BRF1 BRIX1 BRWD1 BSCL2 BTF3 BUB3 BUD13 BYSL C12orf43 C12orf75 C19orf53 C5orf24 C8orf82 CAD CADM4 CALM2 CALR3 CAP1 CAP2 CAPN15 CAPRIN1 CARM1 CASC3 CASP3 CAV1 CAVIN1 CAVIN2 CBFA2T2 CBX1 CC2D1A CCAR2 CCDC102A CCDC124 CCDC32 CCDC59 CCDC61 CCDC82 CCDC85C CCDC86 CCDC97 CCDC9B CCK CCN1 CCN2 CCNB1 CCNDBP1 CD274 CD40 CD44 CD99 CDC20 CDC42 CDC42EP1 CDC42EP3 CDC42SE2 CDC5L CDC6 CDCA2 CDCA5 CDCA7L CDCA8 CDH11 CDK20 CDKAL1 CEBPZ CENPC CENPE CENPF CENPQ CENPU CENPV CEP135 CEP170 CEP192 CEP290 CEP72 CEP76 CFAP91 CFAP97 CGGBP1 CHAC2 CHAF1B CHCHD6 CHD1 CHD3 CHD4 CHD6 CHEK1 CHERP CHLSN CHML CHORDC1 CHSY1 CHTF18 CIAO2B CIRBP CIT CKAP2 CKB CLCN2 CLP1 CLSPN CMSS1 CMTR1 CNBP CNN3 COA1 COL12A1 COL2A1 COL8A1 COMTD1 COPS8 COX7A2L COXFA4 CPNE2 CPSF3 CPSF7 CREBBP CRTC3 CRYZL1 CSDE1 CSNK1A1 CSNK1E CSRP2 CSTA CT45A7 CTBP1 CTBP2 CTDSPL2 CTSC CTTNBP2 CTU1 CTU2 CUL7 CUTA CWC15 CWC25 CWC27 CYFIP2 CYLD DAP DAXX DCAF13 DCAF16 DCPS DCTPP1 DCUN1D5 DDB2 DDX10 DDX17 DDX24 DDX39A DDX46 DDX47 DDX49 DDX5 DEK DGKD DGKZ DHFR DHPS DHRS2 DHX29 DHX33 DIAPH3 DIMT1 DLGAP5 DNAJB1 DNAJB14 DNAJC8 DNMT1 DNTTIP2 DPH5 DPP7 DPYD DSP DST DUSP11 DUT DYNC2I1 E2F4 EBNA1BP2 ECI2 ECSIT ECT2 EDF1 EED EFTUD2 EHMT2 EIF2AK4 EIF3G EIF3I EIF5A EIPR1 ELAC2 ELAVL1 ELL ELOA ELOF1 ELOVL2 EMC10 EML4 EML5 EMSY EN2 ENTR1 EP300 EPB41L2 EPHA3 EPS15L1 EPS8L2 ERBIN ERCC6L ERGIC2 ERH ERI1 ESCO1 ESPL1 ETS1 EWSR1 EXO1 EXOSC6 EXOSC9 EYA3 EZH2 F3 FADS3 FAF1 FAM107B FAM111A FAM111B FAM117B FAM32A FAM76A FAM76B FANCD2 FAR1 FARP1 FAS FAT1 FBL FBXO11 FBXO44 FBXW11 FCHSD2 FEM1A FEN1 FHL1 FIGNL1 FKBP5 FKBP8 FLNC FLOT1 FLOT2 FOSL1 FOXK2 FOXM1 FRG1 GABPA GAGE7 GART GAS2L3 GFM2 GGA3 GGH GIPC1 GMNN GMPS GNG12 GNL2 GNL3L GPALPP1 GPATCH11 GPATCH8 GPC6 GPR158 GRWD1 GSTT2 GTF2B GTF2F1 GTF2F2 GTPBP4 GTSE1 GUSB GYG2 H1-0 H1-10 H1-2 H1-4 H2AC19 H2AC6 H2BC26 H2BC5 H3-3A H4C1 HACL2 HAUS7 HDAC2 HDAC3 HDAC4 HDGFL3 HEATR6 HELLS HIRIP3 HJURP HLA-DRA HMBS HMGB1 HMGB2 HMGN1 HMGN2 HMGN4 HMGN5 HNRNPA0 HNRNPA1 HNRNPA2B1 HNRNPAB HNRNPD HNRNPH1 HNRNPH3 HNRNPK HNRNPLL HNRNPM HNRNPR HNRNPU HNRNPUL1 HRNR HTATSF1 HYOU1 ICAM1 IFRD2 IFT81 IGBP1 IK IL6R ILF2 ILF3 INCENP ING1 ING4 ING5 INIP INPP5B IQGAP3 IRF7 ISCU ISY1-RAB43 ISYNA1 ITGA6 ITGB8 ITSN1 ITSN2 IVNS1ABP JAK2 JAM3 JRK JUND KANSL2 KAT7 KAT8 KBTBD3 KBTBD4 KCNS1 KDM1A KDM1B KDM2A KEAP1 KHDRBS3 KHSRP KIF14 KIF18A KIF20A KIF23 KIF2A KIF2C KIF4A KIFC1 KLHDC9 KLHL34 KMT2A KNTC1 KPNA2 KRI1 KRR1 KRT13 KRT14 KRT16 KRT17 KRT5 KRT6A KRT6B KYAT3 L1CAM LAMA4 LANCL2 LBR LCOR LDB1 LGALS7 LIG1 LIMCH1 LIMD2 LIN54 LLGL1 LMNB1 LMO7 LRATD2 LRRC41 LRTM3 LSR LUC7L LUZP1 LY6K LZTS2 MACIR MAEA MAFF MALT1 MAML2 MAP2K7 MAP7D3 MAT2A MATR3 MAZ MBD2 MBD3 MBOAT2 MCAM MCM2 MCM3 MCM4 MCM5 MCM6 MCM7 MCRIP1 MDC1 MDH1 MEA1 MEAF6 MED13L MED16 MED17 MED6 MEMO1 MEN1 METTL14 METTL2A MICALL1 MIER1 MIS18A MIS18BP1 MKI67 MLANA MMACHC MMP1 MOB1A MOCS2 MORC2 MORC3 MORF4L1 MPHOSPH10 MPP2 MRGBP MRPL14 MRPL17 MRPL39 MRPL4 MRPL41 MRPL42 MRPL45 MRPS12 MRPS18A MRPS27 MRPS28 MS4A14 MSANTD2 MSH2 MSH6 MSI2 MSL1 MSRA MST1R MT-ND5 MT1E MT2A MTA3 MTBP MTF2 MTMR1 MTMR10 MTMR14 MTO1 MTRFR MTX1 MYBL1 MYC MYEF2 MYH10 MYH9 MYL12A MYL6 MYO1D MYO9B NACC1 NAP1L1 NAPG NAPRT NASP NCAPD3 NCAPG NCAPH NCAPH2 NCBP1 NCF2 NCOA5 NDC80 NDUFB9 NEB NEDD1 NEDD4 NEDD4L NEIL2 NEK7 NELFB NEO1 NET1 NEXN NFAT5 NFATC2 NFIB NFIX NFKB2 NFU1 NFYB NFYC NGDN NIFK NIN NIPBL NKAPD1 NLE1 NOC2L NOD1 NOG NOL10 NOL11 NOL7 NOM1 NONO NOP16 NOP53 NOP58 NPAT NPM1 NR2F2 NR2F6 NR3C1 NRGN NSD2 NSD3 NSMAF NSMCE3 NSMCE4A NSRP1 NUCLEOLIN NUDCD1 NUDT15 NUDT3 NUMA1 NUP153 NUP50 NUP85 NUSAP1 OR5AC2 OR6C65 OR6N2 OSBPL3 OXCT1 PACSIN3 PAFAH1B2 PAK1IP1 PALM2AKAP2 PANX1 PAPOLG PARP1 PATL1 PAWR PAXBP1 PAXX PBK PCBP1 PCCA PCF11 PCGF2 PCIF1 PCNT PDCD2L PDE1C PDIA6 PDLIM2 PEAK1 PEG10 PES1 PFDN1 PFDN6 PGAM5 PGM2 PHC2 PHF10 PHF6 PHLDB2 PHPT1 PIAS2 PIEZO1 PIGA PIGK PIGO PIGT PIKFYVE PIN4 PITPNB PKM PKMYT1 PKN1 PKP2 PLAUR PLCH1 PLEKHO2 PLK1 PLRG1 PLXNA2 PLXNB2 PM20D2 PNISR PNKD POGLUT1 POLA1 POLD1 POLD3 POLDIP3 POLE3 POLR1D POLR1E POLR1F POLR1G POLR3H POMK POU3F3 PPAN-P2RY11 PPIA PPIL1 PPIL2 PPM1B PPM1G PPP1R12A PPP2R3A PPP2R5A PPP3CB PPP4R2 PPP4R3A PPT1 PPWD1 PRC1 PRIM1 PRIM2 PRKACA PRKAR1A PRKCZ PRKD3 PROSER2 PRP4K PRPF19 PRPF31 PRPF38B PRPF4 PRPF6 PRPF8 PRR3 PRRC2C PSIP1 PSMD2 PSMG1 PSMG2 PTBP2 PTGFRN PTGR2 PTK7 PTMA PTMS PTPN11 PTPN2 PTX3 PUF60 PUM2 PUM3 PURA PURB PWP1 PWP2 PWWP2A PYGO2 QKI QSER1 R3HCC1 RAB11FIP1 RAB12 RAB38 RAB43 RAB5IF RABL3 RACGAP1 RAD18 RAD21 RAD23A RAD54B RAD54L2 RALY RANBP9 RANGAP1 RAPH1 RASA2 RASEF RAVER1 RB1 RBBP4 RBIS RBM14-RBM4 RBM15 RBM19 RBM27 RBM38 RBM42 RBM4B RBM7 RBM8A RBMX RBMX2 RBPJ RBPMS RC3H2 RCN2 RCOR1 REXO1 REXO2 RFC1 RFC2 RFC4 RFTN1 RFXAP RGL2 RHOA RIC8A RIC8B RIOK1 RLIM RMI1 RNASEH1 RNASEH2B RNASEH2C RNF169 RNF214 RNGTT RNPS1 ROCK1 ROCK2 RP9 RPF1 RPF2 RPIA RPL39 RPP25L RPP30 RPS9 RRM1 RRM2 RRP1 RRP15 RRP1B RRP36 RRP7A RRS1 RSF1 RSL24D1 RSRC2 RTF1 RTF2 RTKN RTN4 RUNX1 RXRB S100A7 SAAL1 SACK1G SACS SAE1 SAFB SAMD1 SAP30BP SAP30L SAPCD2 SARS2 SART1 SBNO1 SCAF1 SCAF4 SCAI SCD5 SCRIB SDAD1 SDC1 SDHAF4 SEH1L SELENOH SENP5 SEPTIN10 SERBP1 SERPINB2 SET SETD2 SF3B4 SF3B5 SGCD SIN3A SIPA1L3 SKA3 SLBP SLC29A1 SLC37A4 SLC48A1 SLC4A1AP SLC5A3 SLC7A1 SLU7 SMAD4 SMARCA1 SMARCA4 SMARCAL1 SMARCB1 SMARCC1 SMC3 SMC5 SMNDC1 SMTN SMU1 SMURF2 SMYD5 SNIP1 SNRNP200 SNRNP27 SNRNP40 SNRPC SNRPD1 SNRPD2 SNRPF SNRPG SNUPN SNW1 SON SORT1 SOX11 SOX9 SPAG5 SPAG8 SPANXA2 SPANXB1 SPART SPEG SPG7 SPIN1 SPOUT1 SPRED2 SPTAN1 SPTBN1 SRBD1 SREK1 SRFBP1 SRPK1 SRPRA SRRM1 SRSF1 SRSF10 SRSF11 SRSF3 SRSF4 SRSF5 SRSF7 SRSF9 SS18 SSBP3 SSBP4 SSRP1 STARD13 STARD7 STAT5B STIM2 STK3 STON2 STRIP1 STT3A STXBP6 SUB1 SUMO2 SUMO3 SUPT16H SUV39H1 SUZ12 SYDE1 TACC3 TACSTD2 TAF10 TAF15 TAF7 TAF8 TARS1 TATDN1 TBC1D22B TBC1D4 TBC1D5 TBL3 TCEA2 TCF12 TCF20 TDP1 TDP2 TEAD1 TEAD3 TECPR1 TECR TEKT4 TENT4B TERF2 TFAP2A TFAP4 TGOLN2 THOC1 THOC5 THOC6 TIMM21 TIMM8B TIMP3 TIPIN TJP1 TJP2 TK1 TLN2 TMA16 TMBIM6 TMPO TNC TNFAIP3 TNRC6A TOE1 TOMM34 TOP2A TOP3A TOPORS TOR4A TP53 TPM4 TPST2 TPX2 TRAP1 TRAPPC10 TRERF1 TRIM27 TRIR TRMT1 TSC22D2 TSPAN4 TTC16 TTC3 TTN TUBAL3 TUBB6 TUBGCP5 TUT1 TWSG1 TYMS U2AF1 UAP1 UBA2 UBA52 UBE2C UBE2G2 UBE2I UBE2S UBIAD1 UBLCP1 UCKL1 UGGT2 UIMC1 ULBP3 UNC13D UNG UPF3A UPRT UQCRB USP1 USP11 USP13 USP14 USP16 USP22 USP32 USP34 USP39 USP7 UTP15 UTP18 UTP20 UTP23 UTP3 UTP4 VASP VEZF1 VN1R5 VPS13A VRK1 WBP4 WDFY3 WDR3 WDR36 WDR4 WDR43 WDR5 WDR62 WDR74 WDR76 WDR91 WIZ WNT10B WRNIP1 XAB2 XPO5 XRCC5 XRCC6 YBX3 YEATS2 YES1 YJU2B YWHAH YY1 ZBBX ZBTB10 ZBTB38 ZBTB44 ZC3H18 ZCCHC14 ZCCHC4 ZCCHC7 ZCCHC9 ZFAND1 ZFAND2B ZFAND3 ZFAND6 ZFAT ZFC3H1 ZFHX3 ZFP64 ZFP91 ZHX3 ZKSCAN8 ZMIZ2 ZMYM1 ZMYM3 ZNF106 ZNF148 ZNF185 ZNF22 ZNF24 ZNF280D ZNF316 ZNF318 ZNF329 ZNF414 ZNF503 ZNF512 ZNF593 ZNF638 ZNF717 ZNF740 ZNF771 ZNF787 ZNF830 ZNHIT2 ZNHIT6 ZRANB2

Column: pone.0242384.s075.xlsx-S18-LN-231-to-1oT-231_Up_DN-Gene_Symbol_1
Genes (1544): A1BG A2M AACS ABCB6 ABCB8 ABCC1 ABCC5 ABCF3 ABHD10 ABHD15 ABHD16A ABHD17B ABHD17C ABHD6 ABLIM1 ABLIM3 ABR ACAA1 ACAA2 ACADS ACADSB ACBD3 ACBD5 ACBD6 ACOT1 ACP5 ACSL1 ACSL3 ACSL5 ACSS2 ACSS3 ACTC1 ACVR1 ADAM8 ADH5 ADO ADPGK AFAP1L2 AFP AGFG2 AGL AGPS AGTRAP AHCYL2 AHNAK2 AHSG AIFM2 AJUBA AK1 AK4 AKAP17A AKAP9 AKR1A1 AKR1B1 AKR1C3 AKR7A2 AKT1S1 ALAD ALAS1 ALB ALDH1L2 ALDH2 ALDH3A2 ALDH6A1 ALDOA ALG13 ALG5 ALKBH4 ALKBH6 AMBRA1 AMDHD2 AMOTL1 AMT ANK2 ANKFY1 ANKH ANKIB1 ANKRD44 ANKRD52 ANKZF1 ANO6 ANXA11 ANXA4 ANXA5 ANXA7 AP1AR AP1G2 AP3D1 AP4B1 APBA3 APH1A APLP2 APOB APOE APOL2 APP APPL1 ARF5 ARFGEF3 ARHGAP27 ARHGAP32 ARHGAP5 ARHGEF11 ARID1B ARL3 ARL6 ARL6IP5 ARL8B ARMC1 ARMC10 ARMC9 ARPP19 ARRB2 ARRDC1 ASAH1 ASL ASNS ASNSD1 ASXL2 ATAD3B ATG2A ATG7 ATP1B1 ATP2B1 ATP2B4 ATP2C1 ATP5F1A ATP5F1B ATP5F1C ATP5F1D ATP5F1E ATP5IF1 ATP5MC2 ATP5ME ATP5PO ATP6V0A1 ATP6V1A ATP6V1C1 ATP6V1E1 ATP6V1G1 ATP6V1H ATP7A ATRN AZI2 B2M B3GALT6 B3GNT7 B4GALT1 B4GALT5 B4GALT7 BACE2 BAG2 BAG3 BAIAP2 BAIAP2L1 BAIAP2L2 BASP1 BBC3 BCAP29 BCAR1 BCKDK BCL2L13 BIN1 BLOC1S3 BLTP1 BLVRB BNIP3 BOLA1 BOLA2 BORCS6 BPGM BPNT1 BRAF BRD7 BRD9 BRI3BP BROX BSDC1 BSG BST2 BTN2A1 BTN3A2 C19orf33 C1GALT1 C1GALT1C1 C1orf122 C1orf52 C2CD5 C2orf69 C3 C3orf38 C4B C7orf25 CA13 CAAP1 CACTIN CADM1 CADPS2 CALCOCO1 CALCOCO2 CALU CAMK2B CAND1 CAPG CAPZA2 CAPZB CARMIL1 CARS2 CASP6 CASP7 CASP8 CAST CBLB CCDC186 CCDC22 CCDC28A CCDC93 CCPG1 CCS CD151 CD276 CD55 CD58 CD63 CD82 CDA CDC34 CDC50A CDCP1 CDIPT CDK5 CDK5RAP3 CDKN2A CDR2L CDS2 CEBPB CEP41 CEP55 CERS5 CFAP100 CFAP46 CFL2 CGAS CGREF1 CHCHD4 CHD1L CHKA CHM CHMP1A CHMP2B CHMP4B CHMP5 CHP1 CHPF2 CHST11 CHUK CHURC1-FNTB CIP2A CIRSR CKAP4 CLCN5 CLCN6 CLCN7 CLDND1 CLEC3B CLIC6 CLIP2 CLN3 CLOCK CLTA CLUH CMAS CMIP CNNM4 CNPY2 COG5 COG6 COL13A1 COL19A1 COL4A2 COL5A1 COL6A1 COMT COPA COPB2 COPG1 COPRS COPS3 CORO1A COX18 CPA4 CPD CPM CPNE8 CPOX CPQ CPS1 CPT1A CRACR2A CRAT CREB3L2 CROCC CROT CRTAP CRYZ CSDE1 CSF2RA CSGALNACT2 CSNK1D CST1 CST3 CTH CTPS2 CTSA CTSB CTSD CTSH CTTN CUX1 CXCL16 CYB5R1 CYB5R4 CYBA CYBC1 CYCS CYP51A1 CYRIB CYSTM1 DAAM1 DAAM2 DAD1 DAG1 DBF4 DBI DBT DCAF11 DCPH1 DCT DCTN3 DCTN5 DDI2 DDX11 DDX60 DECR1 DENND4C DENND5A DERL1 DERL2 DFFA DGLUCY DHCR7 DHRS4 DHRS7 DHX32 DIAPH2 DIP2C DLX1 DMXL2 DNAAF5 DNAJB12 DNAJB2 DNAJC1 DNAJC10 DNAJC14 DNAJC16 DNAJC21 DNAJC3 DNASE2 DND1 DNM1L DNMT3A DOCK11 DOCK9 DOLPP1 DOP1A DPH1 DPP9 DSTN DTWD2 DTX3L DUS2 DUSP3 DVL2 DYM DYNLRB2 EBAG9 ECE1 ECHDC1 ECHS1 ECI1 ECM1 EDEM3 EDRF1 EEF1AKMT4-ECE2 EEF2 EFNB1 EIF1 EIF2AK3 EIF4EBP2 EIF4G3 EIF4H ELL2 ELOVL5 ENDOG ENO1 ENO2 ENPP1 EPB41 EPHA2 EPHB2 EPHB4 EPHX1 EPN2 EPS8 ERAP1 ERBB2 ERF ERMP1 ERO1A ERO1B ESYT1 ESYT2 ETFA ETFDH ETHE1 EVI2B EXD2 EXOC5 EXOG F11R F13A1 F2RL1 FABP5 FADS2 FAH FAHD1 FAM114A1 FAM120B FAM120C FAM174A FAM177A1 FAM219A FAM234B FASTKD2 FBLN1 FBXO9 FCHSD1 FDFT1 FDPS FDXR FECH FGB FGD4 FHIT FHOD3 FITM2 FKBP10 FKBP14 FKBP4 FKBP9 FKRP FLAD1 FLCN FLNB FMN1 FMNL2 FNDC3A FNTA FOCAD FOXD3 FRMD4A FRMD8 FSCN1 FTH1 FUCA2 FYCO1 FZD1 FZD6 FZD8 G6PC3 G6PD GAA GAB1 GABARAPL1 GALK2 GALM GALNT10 GALNT2 GALNT3 GALNT5 GALNT7 GAPDH GATB GBA1 GBP1 GBP2 GC GCC2 GCLC GCLM GDE1 GDPGP1 GEMIN7 GEMIN8 GFPT2 GFUS GGT1 GHDC GHITM GLB1 GLMP GLRX GLRX3 GLS GLT8D1 GM2A GMFB GMPPA GMPPB GNA11 GNAI2 GNE GNPDA1 GNPNAT1 GNPTAB GNPTG GNS GOLGA3 GOLGA5 GOLM1 GOPC GORAB GPAT4 GPC1 GPD2 GPNMB GPR107 GPR180 GPT2 GPX4 GRAMD1A GRB10 GRIPAP1 GRN GSN GSR GSTCD GSTK1 GSTM3 GSTO1 GSTT1 GTF3C1 GTF3C3 GTPBP6 GULP1 GXYLT1 GYG1 GYS1 HABP4 HADH HAPLN1 HCCS HEATR5A HEBP1 HEBP2 HERC5 HERC6 HERPUD1 HEXA HEXB HGF HIF1AN HIKESHI HINT3 HIP1 HIP1R HK1 HLA-A HLA-B HLA-C HLA-F HMGA2 HMGB3 HMGCL HMGCS1 HMGN3 HPS3 HS1BP3 HS6ST1 HSBP1 HSD17B10 HSD17B11 HSD17B12 HSDL1 HSPA1B HSPA4L HSPA5 HSPB1 HSPB8 HSPD1 HSPE1 HTATIP2 HTRA1 HTT HUWE1 HYI IBTK ICMT IDE IDH1 IDS IFFO2 IFI16 IFI35 IFIH1 IFIT2 IFIT3 IFIT5 IFRD1 IFT27 IFT88 IGF2 IGF2BP1 IGF2R IGFBP4 IGFBP5 IGFBP7 IKBKG IL17RA IL18 IL1RAP IMPA1 IMPDH1 ING2 INPP1 INPP5F INTS2 IP6K1 IQSEC2 IRAK2 IRF9 IRGQ ISG15 ISG20 ITGA2 ITGA5 ITGA9 ITGB4 ITIH1 ITIH2 ITIH3 ITIH4 ITM2C ITPR1 ITPRIPL2 JAG1 JAK1 JPT1 JTB KANK1 KAT2B KDELR1 KDM5A KIAA0319L KIAA0513 KIAA1217 KIAA1671 KIAA2013 KIDINS220 KIF13B KIF16B KIF1B KIF21A KIF2B KIF3A KIF3B KIFBP KLHDC4 KNG1 KRAS KRT18 KRT19 KRT7 KRT77 KRT80 KRT81 KSR1 KTN1 KYAT1 KYNU L2HGDH L3HYPDH LACTB LAMB1 LAMB3 LAMC1 LAMC2 LAMP1 LAMP2 LAMTOR3 LAMTOR5 LARS2 LCP1 LCP2 LDAF1 LDHA LDLR LDLRAP1 LENG9 LGALS3 LGALS3BP LGALS8 LGMN LIMD1 LIMK1 LIMS1 LIPA LITAF LMBR1 LMBRD1 LMBRD2 LMCD1 LMNA LNPK LONP1 LPCAT1 LPIN1 LPIN2 LPXN LRCH4 LRMDA LRP1 LRP10 LRPAP1 LRRC63 LRRFIP1 LRWD1 LSAMP LSG1 LSM11 LSS LTBP1 LTBR LTF LYPLAL1 LYSMD3 LYST LYZ LZTR1 M6PR MADD MAGEA3 MAGEA6 MAGED1 MAGED2 MAGI1 MAGT1 MAN2A1 MANBA MANF MAOA MAP1B MAP2K2 MAP2K4 MAP3K1 MAP3K2 MAP4 MAP4K4 MAPKAPK3 MAPRE3 MAPT MARCKS MARCKSL1 MARS2 MAT1A MAVS MBNL2 MBP MCOLN1 MDH2 ME1 ME2 MECP2 MED12L MELTF MET METTL2B METTL8 MFF MFGE8 MFSD1 MFSD6 MGAT2 MGME1 MGRN1 MGST3 MIA2 MIA3 MICAL1 MICAL2 MICU2 MID1 MID1IP1 MIMS2 MINDY1 MINPP1 MIPEP MKNK1 MKRN1 MLKL MLPH MMAB MMP14 MMP24OS MMUT MON1B MOSPD1 MOSPD2 MOSPD3 MOV10 MPDU1 MPZL1 MROH1 MSMO1 MSRB2 MT-ATP6 MTCH2 MTDH MTHFR MTR MUL1 MVD MVK MVP MYADM MYDGF MYO18A MYOF MYORG N4BP2 NADSYN1 NAGPA NAPA NARS1 NARS2 NAT1 NAXE NBDY NBEAL2 NBR1 NCK1 NCK2 NCKAP1 NCKIPSD NCOA4 NCOA7 NCSTN NDFIP2 NDOR1 NDRG1 NDRG2 NDRG3 NDUFAF3 NDUFB3 NDUFS8 NECAP1 NECAP2 NEMF NEMP1 NEU1 NFE2 NFKBIE NFRKB NFX1 NGLY1 NHERF2 NIBAN1 NIF3L1 NISCH NME7 NMI NMNAT1 NOAZFP NOLC1 NOS1AP NPC1 NPC2 NPTN NQO2 NRBF2 NRP2 NSDHL NSL1 NT5C2 NT5DC1 NUCB2 NUDT9 NXN NYAP1 OAS1 OAS2 OASL OAT OCIAD1 ODR4 OFD1 OGFR OGFRL1 OPLAH OPTN ORC2 OS9 OSBP OSBPL10 OSMR OSTC OSTM1 OTUD5 OTUD6B OXSM P2RX4 P2RX7 P3H1 P4HA1 P4HA2 P4HB PAG1 PAGE5 PAK1 PAPSS1 PARP10 PARP12 PARP14 PARP4 PARP8 PARP9 PARS2 PBXIP1 PC PCDH1 PCDHGC3 PCK2 PCYT1A PCYT2 PDCD6IP PDE12 PDE4D PDE6D PDF PDIA4 PDK1 PDLIM1 PDLIM4 PDP1 PDXDC1 PECR PEPD PEX13 PEX3 PFKFB2 PFKFB4 PFKP PGAM1 PGD PGGT1B PGK1 PGK2 PGM1 PGM2L1 PGM3 PGPEP1 PHAF1 PHGDH PHKA1 PHKA2 PHKB PHYH PHYHD1 PI4K2A PIGG PIK3CB PIP4K2A PIP4K2B PIP4K2C PIP4P1 PIP5K1C PIR PITPNA PITRM1 PJA2 PKIG PKM PLA2G4A PLAT PLCD3 PLCG2 PLD1 PLD3 PLEC PLEKHA3 PLEKHA4 PLEKHA5 PLEKHB2 PLEKHF1 PLEKHF2 PLEKHM2 PLG PLIN2 PLIN3 PLOD1 PLP1 PLP2 PLPP2 PLPP3 PLTP PLXNA1 PMPCA PMPCB PNKD PNPLA8 PNPO PODXL PODXL2 POFUT2 POFUT4 POLR2H PON2 POR PPA2 PPCS PPFIA1 PPFIA3 PPFIBP1 PPHLN1 PPIC PPIP5K1 PPL PPM1A PPOX PPP1R37 PPP2R5B PPT2 PRDX5 PREP PRKAG1 PRKD2 PRNP PRORP PRPSAP2 PRSS23 PRXL2A PSAP PSAT1 PSMB10 PSMB4 PSME1 PTEN PTGR1 PTPRA PTPRE PTPRJ PTPRK PTPRM PTRH2 PUDP PXDN PXK PYGB PYGL PYM1 QRSL1 QSOX1 R3HCC1L RAB14 RAB18 RAB21 RAB3A RAB3D RAB3GAP2 RAB5A RAB5C RAB6A RAB7A RAB9A RABGGTA RAD50 RAET1G RALB RALBP1 RALGAPA1 RALGAPA2 RALGAPB RAP1GDS1 RAPGEF1 RAPGEF2 RASSF8 RBCK1 RBKS RBM3 RBM45 RCC1L RCN1 RDH11 RDH13 RECQL REEP3 REEP4 REEP5 RERE RETREG2 RETREG3 RGPD6 RHBDD2 RHBDF1 RHEB RIGI RIN1 RIN3 RIPK2 RLIG1 RNASET2 RNF14 RNF146 RNF149 RNF167 RNF185 RNF213 RNF31 RP2 RPUSD2 RPUSD3 RRAGA RRAGC RRAGD RRAS RRBP1 RSU1 RTCA RTN4IP1 RUFY2 RUFY3 RWDD1 RXYLT1 S100A10 S100A11 S100A4 S100A6 S100B SAMD9 SAMD9L SAMHD1 SARAF SBDS SCAMP1 SCAMP4 SCAND1 SCARB1 SCARB2 SCD SCFD1 SCP2 SDC2 SDCBP SDF2L1 SDR39U1 SEC11A SEC14L2 SEC22B SEC23A SEC23B SEC23IP SEC24B SEC24C SEC24D SEC31A SECISBP2L SEL1L SELENOK SELENOS SEPTIN4 SEPTIN6 SERINC1 SERINC3 SERINC5 SERPINB1 SERPINB6 SERPINC1 SERPIND1 SERPINE1 SERPINE2 SF1 SFT2D2 SGMS2 SGPP1 SH2B1 SH2D4A SH3BGRL SH3BP5 SH3D19 SH3GLB2 SH3RF1 SHARPIN SHC1 SHFL SHISA2 SHROOM2 SHROOM4 SHTN1 SIAE SIRT2 SIRT5 SKIC3 SLC11A2 SLC12A9 SLC15A4 SLC16A3 SLC17A5 SLC19A1 SLC20A1 SLC23A2 SLC25A1 SLC25A12 SLC25A13 SLC25A4 SLC25A46 SLC25A5 SLC25A6 SLC26A2 SLC26A6 SLC2A1 SLC2A13 SLC2A14 SLC30A1 SLC30A5 SLC30A7 SLC33A1 SLC35C1 SLC35E3 SLC35F6 SLC38A1 SLC38A2 SLC39A10 SLC39A14 SLC39A8 SLC3A2 SLC43A1 SLC4A2 SLC5A4 SLC67A1 SLC6A6 SLC6A8 SLC7A11 SLC9A7 SLK SMCR8 SMG5 SMPDL3A SND1 SNTB1 SNX11 SNX27 SNX3 SNX33 SNX6 SNX9 SOD2 SORBS2 SOX13 SP110 SPAG9 SPATA20 SPATS2L SPG11 SPG21 SPHK1 SPINT2 SPNS1 SPRY4 SPTBN1 SQLE SQOR SQSTM1 SRC SRI SRP54 SRPX SRXN1 SS18L1 SSH1 ST3GAL5 ST3GAL6 ST6GAL1 ST7 STAM2 STAMBPL1 STAT2 STAT6 STBD1 STIM1 STK11IP STK32C STOM STRBP STRIP2 STRN3 STT3B STUB1 STX4 STX7 STXBP1 STXBP3 SUOX SURF1 SVIL SWAP70 SYAP1 SYNJ2 SYNPO SYP SYPL1 TAB3 TACC2 TAF4 TALDO1 TANGO6 TANK TAOK2 TAP1 TARS2 TAX1BP1 TBC1D2 TBC1D2B TBC1D8 TBC1D8B TBK1 TBL2 TCAF1 TCAF2 TCIRG1 TEP1 TEPSIN TES TESK2 TEX264 TF TFE3 TFPI TGFA TGM2 THBD THEM6 THEMIS2 THOP1 THUMPD3 TIGAR TIMM10 TIMM17B TIMMDC1 TIMP1 TIMP2 TK2 TKT TLK1 TM4SF4 TM7SF3 TM9SF1 TM9SF2 TM9SF4 TMCO1 TMED2 TMED7-TICAM2 TMED8 TMED9 TMEM106B TMEM115 TMEM120A TMEM134 TMEM135 TMEM161B TMEM164 TMEM167A TMEM171 TMEM179B TMEM181 TMEM184C TMEM201 TMEM259 TMEM33 TMEM38B TMEM41B TMEM43 TMEM51 TMEM53 TMEM59 TMEM87B TMEM9 TMEM9B TMF1 TMSB4X TNFAIP2 TNFAIP8L2-SCNM1 TNFRSF19 TNIK TNIP1 TNPO3 TOLLIP TOM1 TOR1AIP1 TPBG TPCN1 TPD52 TPD52L1 TPI1 TPP1 TPRG1L TPST1 TRAPPC11 TRAPPC13 TRIM16 TRIM2 TRIM21 TRIM38 TRIM47 TRIM56 TRIM65 TRMT11 TRMT112 TRMT1L TRMT61A TRUB1 TSC1 TSC22D1 TSC22D4 TSFM TSPAN13 TSPAN3 TSPAN31 TSPAN6 TSPAN8 TST TUBB2A TUBB3 TVP23C-CDRT4 TWF1 TXLNG TXNDC15 TXNDC17 TXNIP TXNRD1 UAP1L1 UBA7 UBE2D1 UBE2F UBE2H UBE2L6 UBE2Q1 UBL7 UBN2 UBQLN1 UBQLN2 UBXN4 UFL1 UFM1 UGDH UGGT1 UNC119 UNC93B1 UNCX UPF2 UPP1 UQCR10 URM1 UROS USO1 USP15 USP54 USP6NL UXS1 VAC14 VAMP7 VANGL1 VAT1 VCL VDAC2 VGF VHL VIM VKORC1 VKORC1L1 VLDLR VPS16 VPS18 VPS26A VPS33A VPS33B VPS35 VPS35L VPS37A VPS41 VPS50 VPS53 VSIR VTN WARS1 WASHC2A WASHC2C WASHC3 WASHC4 WASL WBP2 WDFY1 WDR18 WDR19 WDR45 WDR54 WDR83 WDSUB1 WFS1 WIPF2 WIPI1 WNK1 WNT16 WWC3 XAF1 XPNPEP1 XPO4 XPO6 XPOT XYLB YIF1B YIPF5 YIPF6 YRDC ZBTB4 ZC3HAV1 ZDHHC3 ZFX ZFYVE1 ZKSCAN1 ZNF511 ZNF668 ZNF800 ZSWIM8 ZYX

Column: pone.0242384.s072.xlsx-S15-Lu-435-to-1oT-435_Up_DN-Gene_Symbol
Genes (723): AAMDC AASS ABCB10 ABCB7 ABCB8 ABHD14A-ACY1 ABHD17C ACAP3 ACO1 ACSS2 ACSS3 ACYP1 AEBP2 AFAP1L1 AFG3L2 AGK AHR AIFM1 AIMP1 ALCAM ALDH4A1 ALDH7A1 ANKRD35 AP1B1 AP3M2 APBA3 APBB1 APBB1IP ARFGAP3 ARFGEF3 ARHGAP27 ARHGEF1 ARHGEF5 ARIH2 ARL15 ARNT ARSA ATF7IP ATN1 ATP11C ATP2B4 ATP5F1D ATP5F1E ATP5MC2 ATP5ME ATP5PB ATP5PF ATP5PO ATRAID ATRIP B2M BACE2 BAG3 BCAM BCAP31 BCAS3 BCHE BCKDHA BCL6 BLTP2 BPNT1 BRAF BRD7 BRME1 BSG BTBD10 BTN3A2 C18orf21 C1orf52 CA13 CAAP1 CADM4 CALCOCO1 CAP2 CAPN15 CARHSP1 CARMIL1 CASP14 CAST CBFA2T2 CBLB CBX1 CCDC50 CCDC61 CCDC88C CCS CD109 CD44 CD55 CD58 CD74 CD81 CDC42 CDC42SE2 CDC6 CDKN2A CDV3 CENPU CEP152 CEP290 CEP41 CFAP46 CFAP97 CGREF1 CHCHD10 CHCHD2 CHCHD4 CHRDL1 CISD3 CIZ1 CLGN CLOCK CLTB CMC2 CMSS1 CNBP CNPY3 COA1 COL1A2 COL8A1 COMTD1 COQ6 COX18 COX5A COX6B1 COX7A2 COX7B COX7C CPQ CRAT CRELD2 CRIP2 CRYAB CRYZ CSNK1E CSNK1G3 CTBS CYCS CYLD DAD1 DARS2 DBI DBNL DCAF8 DCTN3 DCXR DDX60 DENND11 DENND2B DERL2 DGLUCY DHCR7 DHODH DIP2C DLD DNAJB6 DNAJC21 DNMT3A DOCK10 DOLPP1 DPH1 DPYD DTD1 DTX2 DTX3L DUS2 DYNLRB2 DYNLT1 EBNA1BP2 EEF1A2 EFCAB14 EFNB1 EIF2B4 EIF4G1 EIF4H EIPR1 EML2 ENDOG ENO1 EPHB6 EPS15 ERF ERO1B ESD ETFA ETFDH ETHE1 F11R FADS2 FAHD2A FAM120B FAM174A FAM234A FAS FBXW5 FBXW9 FCF1 FCHSD2 FDPS FDX1 FDXR FGD6 FHIT FIG4 FKBP15 FKBP3 FKRP FLNB FOXD3 FOXK2 FSAF1 FTH1 FZD1 G3BP2 GATB GCDH GCSH GEMIN7 GHITM GIGYF1 GLE1 GLRX5 GLS GLUL GOT1 GPAT4 GPATCH1 GTPBP6 GYG1 GYG2 GYPC H1-0 H1-10 H1-2 H2AC6 H2BC26 H6PD HACL1 HADH HAX1 HDAC7 HDGFL2 HDGFL3 HECTD4 HELZ2 HERC5 HERC6 HLA-A HLA-C HLA-DRA HLA-DRB5 HLA-E HLA-F HMGA1 HMGB3 HMGXB4 HNRNPD HNRNPK HNRNPM HSD17B4 HSPBAP1 HSPH1 HTRA1 HTRA2 IBTK ICAM1 ICAM5 ICE2 IDH1 IFIH1 IFIT3 IFT25 IFT74 IFT81 IFT88 IGF2BP1 IL6R IMMT ING1 ING2 INIP INPP4A IREB2 IRF2BPL IRF7 IRF9 ISG15 ITFG2 ITGA1 ITGA3 ITSN2 IWS1 JADE2 JUNB KBTBD2 KDM4C KDM5A KHDC4 KIAA0319L KIAA1191 KIF1B KIF24 KIF3B KLHL42 KRT77 KYAT1 KYAT3 KYNU L2HGDH LACTB LANCL2 LAP3 LENG9 LEPROT LGALS3BP LIMD1 LIMD2 LIPA LITAF LMBR1 LMCD1 LPIN1 LPXN LRMDA LRP10 LRRC8A LRRFIP1 LSAMP LSM11 LSS LYST LZTR1 MACROD1 MAF1 MAN2B1 MAN2C1 MANBA MAOA MAP2 MAP3K3 MARCHF7 MARCKS MARF1 MARK3 MCAM MCCC2 ME1 MED12L METTL15 METTL17 MFSD6 MICU1 MIMS2 MINK1 MLF2 MLPH MMAB MOSPD3 MOV10 MRPL12 MRPL3 MRPL32 MRPL54 MRPL58 MRPS12 MRPS18A MRPS18B MRPS31 MSMO1 MT-ATP6 MT-CO2 MVD MVP MYO19 MYO1D MYO9A N4BP2 NAF1 NAGA NAGLU NAMPT NAPRT NBEAL2 NCOA3 NCOA7 NCSTN NDFIP2 NDUFA11 NDUFA12 NDUFAB1 NDUFB5 NDUFC2-KCTD14 NDUFS1 NDUFS4 NDUFS7 NDUFS8 NDUFV1 NDUFV3 NFKB1 NFKB2 NGDN NIPAL3 NIT2 NKAP NNMT NNT NOB1 NOC4L NOL11 NOL12 NOMO2 NOP2 NPC1 NPM1 NRDE2 NT5E NTAN1 NUCKS1 NUDT9 OAS1 OAS2 OAS3 OASL OPLAH OPTN ORAI1 OSBPL11 OSBPL1A OSBPL5 OSTC OXNAD1 OXSM P2RX4 P2RX7 PABPN1 PACC1 PAGE5 PARD3 PATL1 PCCA PCCB PCDH1 PCK2 PCYT2 PDHA1 PDHX PEAK1 PEBP1 PECR PEPD PEX14 PFDN5 PFKFB2 PGPEP1 PHAF1 PHF2 PHLDB2 PIAS1 PIP5K1C PJA1 PJA2 PLEKHA4 PLIN3 PLPP2 PLSCR1 PML PNISR PNKD PNKP PNPLA8 PNPT1 POLG PPA2 PPIA PPP1R2 PPP1R3D PRKCZ PRKD2 PROCR PRORP PROS1 PRPF39 PRRC2C PSAP PSIP1 PSMB10 PTPA PTPRK RAB8A RAC2 RALGAPA1 RALY RAMAC RAP2B RARA RBMXL1 RCOR3 RELB RERE RFXAP RHBDD2 RIF1 RIGI RIN3 RLIM RNASEH1 RNF149 RNF167 RPAP2 RPGR RPL26L1 RPL38 RPS24 RPS27A RPUSD2 RRAS RRAS2 RRP36 RTN4IP1 RUBCN RWDD4 S100A1 S100A13 S100A6 SAMHD1 SAP130 SAP30L SATB2 SAV1 SCAPER SCARB2 SCD SCRN2 SDHA SDHB SDR39U1 SEC23A SEC62 SEPTIN4 SERPINA3 SET SETD2 SHARPIN SHISA2 SIAE SIPA1L1 SLC16A1 SLC16A7 SLC19A1 SLC25A4 SLC2A13 SLC35F6 SLC39A10 SLC4A7 SLC5A6 SLC67A1 SLC6A6 SLC6A8 SLFN5 SMAD2 SNRPB2 SOD2 SORBS2 SOX11 SP1 SP100 SP110 SPAG8 SPAG9 SPATA20 SPEG SPG11 SPOUT1 SPP1 SPRY2 SRC SRF SRFBP1 SRGAP2 SRRM1 SS18 SSBP2 SSBP3 SSBP4 SSR3 ST3GAL6 ST6GAL1 STAP2 STAT1 STAT2 SUCLA2 TADA1 TAF4 TAF5 TAF8 TANGO6 TANK TAOK3 TAP1 TAP2 TAPBP TBC1D1 TBC1D25 TBCA TCF20 TCOF1 TEP1 TEPSIN TFAP4 TFEB TFPI THBS2 THEM6 THEMIS2 THRAP3 TIMM17B TIMM8B TIMM9 TIMMDC1 TINF2 TKT TLK1 TM7SF3 TMCO1 TMEM120A TMEM123 TMEM135 TMEM161B TMEM263 TMEM41B TMEM68 TMEM9B TMSB4X TNFAIP2 TNFRSF10B TNIK TOMM22 TOMM70 TP53BP1 TPCN2 TPST2 TRAFD1 TRERF1 TREX1 TRIM21 TRIM38 TRIM65 TRMT61B TRPS1 TSC1 TSC22D4 TSLIG3C TSPAN13 TSPAN14 TSPAN3 TSPAN31 TSPAN4 TST TTC16 TTC27 TVP23C-CDRT4 TYR UBA7 UBE2E3 UBE2G1 UBE2L6 UBQLN1 UNC93B1 UPF3A UQCRB UQCRFS1 UQCRHL USP3 USP32 UTP23 UTP3 VAMP7 VAPA VEZF1 VGF VPS37A VSIR WARS1 WASHC3 WBP2 WDFY1 WDFY3 WDR19 WDR37 WDR45 WDR54 WDR76 WDR81 WDR83 WDR91 WIPI1 WRN WWP1 XPO6 XRCC1 YAF2 YBX3 YTHDC1 ZBTB11 ZBTB33 ZBTB38 ZC3HAV1 ZC3HAV1L ZFAND5 ZFAT ZFP64 ZFX ZKSCAN1 ZKSCAN8 ZMIZ2 ZMYM1 ZNF511 ZNF668 ZNF691 ZNF740 ZNF768 ZRANB2 ZSWIM8

Column: pone.0242384.s072.xlsx-S15-Lu-435-to-1oT-435_Up_DN-Gene_Symbol_1
Genes (929): A1BG A2M ABCA3 ABCC2 ABCD4 ABCF3 ABHD15 ABLIM1 ABT1 ABTB2 ACP6 ACSL5 ACTN1 ACTN4 ACTR10 ACVR1 ADAMTS1 ADGRF5 ADGRG6 ADSL AFP AHCY AHSG AIDA AIMP2 AIP AJUBA AK4 AKAP12 AKR1A1 AKR1B1 AKR1C3 AKT1 AKT3 ALB ALDH2 ALG2 AMPD2 ANKRD30B ANXA1 ANXA2 ANXA3 ANXA6 AP4B1 APOA1 APOB APOD APOE APPL2 ARFIP1 ARHGAP1 ARHGAP24 ARID4A ARK2N ARMCX1 ARPC1A ARPC2 ASAP1 ASB9 ASNS ASPH ASPM ATAD1 ATAD3A ATG2B ATL2 ATL3 ATP5MK ATP5PD ATP7B AXL B4GALT5 BAG2 BBC3 BCAR3 BCAT1 BCCIP BCL2L12 BCL7A BLMH BLTP3A BLVRA BNIP3L BRAP BRCC3 BRD9 BROX BTF3 BZW2 C12orf43 C19orf33 C19orf53 C1GALT1 C1orf198 C3 C4B C7orf25 CA8 CALD1 CALR3 CALU CAMK2B CAND1 CAP1 CAPG CAPZB CARNMT1 CASKIN2 CASP3 CASP6 CAV1 CAVIN1 CAVIN2 CAVIN3 CBFB CBR3 CCDC117 CCDC124 CCDC93 CCDC97 CCK CCN1 CCN2 CCNB1 CCNDBP1 CCNT1 CCT2 CCT3 CCT4 CCT5 CCT6A CCT7 CCT8 CD82 CDA CDC37 CDC42EP1 CDC42EP3 CDC42SE1 CDC45 CDCA3 CDCP1 CDH11 CDK1 CDK20 CDK5 CDR2 CDSN CENPV CEP192 CFAP100 CFAP20 CFAP91 CFL1 CHD3 CHEK2 CHKA CHMP5 CHST11 CIAO2B CIP2A CISD2 CKMT1A CLCC1 CLEC16A CLEC3B CLPB CLSTN1 CMBL CMPK1 CNDP2 CNIH4 CNN3 CNPY4 CNTROB COG3 COG5 COG6 COG8 COL12A1 COL13A1 COL1A1 COL2A1 COL6A1 COL9A1 COPB1 COPG1 COPS2 COPS3 COPS7A CORO1A CRK CRNKL1 CRYZL1 CS CSDE1 CSE1L CSGALNACT2 CSNK2A1 CSNK2B CSTA CTBP1 CTBP2 CTNNB1 CTNNBL1 CTR9 CTSS CTTNBP2 CUL1 CUL4A CUL5 CYP51A1 CYTH3 CZIB DAAM1 DAAM2 DAP DAP3 DARS1 DCD DCPS DCTPP1 DCUN1D1 DDAH1 DDRGK1 DGKD DHFR DHRS2 DHX35 DIMT1 DKK1 DMKN DNAJB14 DNAJC17 DNAJC3 DNAJC7 DNAJC9 DNM1L DNM2 DPM1 DPYSL5 DR1 DRG1 DSG1 DSG2 DSTN DTWD1 DTYMK DUT DXO DYNC2I1 ECE1 ECHS1 EDF1 EDIL3 EEF1A1 EEF1B2 EEF1D EFNB2 EHD1 EHD2 EIF2B3 EIF4A1 EIF4E EIF4EBP1 EIF4EBP2 ELL2 ELMO2 EMC8 EML5 ENO1 ENO2 ENSA EPDR1 EPHA3 EPHB2 EPS8L2 ERP29 ERP44 ESAM EXOC5 EXOC7 EXOC8 EXT2 EZR F13A1 F2 F2RL1 F3 FABP5 FAF2 FAM111B FAM32A FAM50A FANCI FAR1 FARSA FBLIM1 FBLN1 FBP1 FBXO44 FBXW11 FBXW8 FEM1A FERMT1 FGA FGB FGG FHIP2A FHOD3 FKBPL FLNA FLNB FLNC FLOT1 FN1 FOXA2 FSCN1 FSTL1 G6PD GAGE12B GALE GALNT5 GANAB GATD1 GC GCLM GCN1 GDAP2 GEMIN4 GEMIN8 GET4 GFM2 GFPT1 GGH GIPC1 GNA13 GNAS GNL3L GOLPH3 GPAT3 GPATCH11 GPR158 GPS1 GPT2 GPX1 GPX8 GRB2 GRK2 GRPEL1 GSDME GSTO1 GSTP1 H3C13 HARS1 HARS2 HAUS7 HBA1 HBB HEATR1 HEATR3 HELLS HGF HIF1A HIP1 HK1 HK2 HMGB1 HMGB2 HMGN2 HMGN3 HNMT HNRNPU HOMER3 HOOK2 HOOK3 HOXB4 HRNR HS6ST1 HSP90AA1 HSP90AB1 HSPA13 HSPA4L HSPD1 HSPE1-MOB4 HSPG2 HYI IDH3B IDH3G IFRD1 IGBP1 IGF2 IGFBP5 IKBKG IL17RA INTS11 INTS8 IPO4 IPO5 IPO7 IQGAP1 IQGAP3 IQSEC1 ISOC1 ISY1-RAB43 ISYNA1 ITGA6 ITIH1 ITIH2 ITIH3 ITIH4 ITPRIPL2 JAK2 JRK JUND KANSL2 KAT2B KBTBD4 KDM2B KEAP1 KIF2B KNG1 KNTC1 KPNA1 KPNA3 KPNA4 KPNB1 KPRP KRAS KRT10 KRT13 KRT14 KRT16 KRT17 KRT18 KRT19 KRT2 KRT5 KRT6A KRT6B KRT7 KRT8 KRT81 KRT9 LACTB2 LAMA4 LAMB3 LCP1 LDLRAP1 LETM1 LGALS8 LMO7 LPCAT1 LRPPRC LRRC1 LRRC8C LRSAM1 LRTM3 LTA4H LTBP1 LTBR LTF LTV1 LYN LYZ LZTS2 MAD1L1 MAFF MAGOHB MAP2K3 MAP4 MAPK1 MAPK14 MAPK3 MAPRE1 MAPRE3 MAT1A MBD3 MBP MCFD2 MCRIP1 MED20 MED23 MED24 MED4 MELTF METAP2 MFN2 MGAT4B MGAT5 MGLL MIF MINDY3 MIPEP MKNK1 MLANA MMP1 MMP14 MMS19 MOCS2 MOCS3 MRPL1 MRPL14 MRPL4 MRPL44 MRPS22 MRPS23 MRPS28 MS4A14 MST1R MT1E MTBP MTMR12 MTMR14 MTO1 MTRR MYBL1 MYEF2 MYL12A MYO9B NAA15 NAA35 NAPG NARS1 NBDY NCAPG NCAPG2 NCF2 NCKAP1 NCOA4 NDUFA8 NDUFAF2 NELFB NET1 NEXN NFATC2 NFE2 NHERF2 NHP2 NIBAN3 NIN NIPSNAP2 NISCH NOG NRBF2 NRGN NRP1 NSD1 NSL1 NSMCE3 NUB1 NUDC NUP85 OAT OBSL1 OCIAD2 OR11A1 OR5AC2 OTUD6B OTUD7B P4HB PA2G4 PAGE2B PARP12 PARP8 PARVA PCF11 PCGF2 PCLAF PCLO PCNT PCOLCE PDE1C PDIA6 PDXP PEX19 PFDN2 PFN2 PGAM1 PGAM5 PGK2 PGM3 PGRMC1 PHYHD1 PIEZO1 PIGA PIGK PIK3CB PIKFYVE PKD1 PKIG PKM PKN1 PKP2 PLAT PLAU PLCD3 PLCH1 PLEC PLG PLIN2 PLS1 PLS3 PLXNA2 PMVK PNPLA6 PODXL POLE POLE2 POLR2C POLR2I POLR3C POMT1 POR PPFIBP1 PPIC PPP1CA PPP1CB PPP1CC PPP1R11 PPP1R21 PPP2R5B PPP2R5E PPP4C PRC1 PRDX1 PRDX2 PRDX4 PRDX6 PRIM1 PRKACA PRKACB PRMT1 PRMT2IP PROSER2 PRPSAP1 PRR4 PRSS23 PRXL2C PSMA1 PSMA7 PSMB2 PSMC2 PSMC3 PSMC4 PSMC5 PSMC6 PSMD10 PSMD11 PSMD3 PSME1 PSMG1 PTEN PTK2 PTPN11 PTPRE PTX3 PUS7L PXDN PYGB PYGL PZP QKI RAB33B RAB43 RAB5IF RAB6A RABGGTA RAD51AP1 RALB RANBP1 RANBP10 RANBP6 RANGAP1 RAP1A RASA3 RB1CC1 RBIS RBKS RBM45 RBM5 RBPJ RC3H2 RCE1 RCN1 RCN3 RENBP RFC3 RGL2 RGS10 RHOA RHPN2 RIC8A RILPL1 RIMOC1 RINT1 RIOK3 RNF146 RNGTT RO60 ROR1 RPIA RPL10A RPL22 RPL7 RPL7L1 RPL9 RPLP0 RPP30 RPS16 RPS17 RPS29 RPS3 RPS5 RPS6KA4 RPS9 RRM2 RUVBL1 S100A11 S100A16 S100A4 S100A7 S100A8 S100A9 SAAL1 SAR1A SARAF SARNP SCAMP2 SCAND1 SCD5 SCFD1 SCRN3 SDC4 SDCBP SEC14L2 SEC16A SELENOF SELENOK SELENOS SENP6 SERBP1 SERPINC1 SERPIND1 SERPINE1 SERPINH1 SET SFXN1 SFXN3 SGK3 SGMS2 SKA3 SKI SKIC3 SKP1 SLC20A1 SLC27A4 SLC30A9 SLC34A3 SLC35F2 SLC38A1 SLC39A11 SLC41A3 SLC4A2 SLFN11 SMAD3 SMARCAL1 SMARCB1 SMURF2 SMYD3 SNAP29 SNRPA1 SNURF SNX12 SNX5 SNX6 SP140L SPANXA1 SPDL1 SPG7 SPINT2 SPRYD7 SQOR SRA1 SRI SRP14 SRXN1 ST3GAL5 STIM2 STK32C STK38 STMN1 STON2 STT3A STUB1 STX4 STX7 STXBP3 SUGT1 SUMF1 SUMO2 SUOX SWAP70 SYAP1 SYNCRIP SYNE3 SYTL4 TACSTD2 TAF10 TAGLN2 TALDO1 TATDN1 TBC1D16 TBC1D22A TBK1 TBXAS1 TCP10L TECPR1 TEKT4 TELO2 TEX30 TF TFRC TGFA TGFBI TGM2 TGM3 TGS1 THOP1 TIGAR TIMM10 TIMM21 TIMM44 TIMP3 TIPIN TK1 TLN2 TM4SF4 TMBIM6 TMCO4 TMEM101 TMEM259 TMPO TMX2 TMX3 TNC TNPO1 TNPO2 TNRC6A TOR4A TP53I3 TPI1 TRAM1 TRAP1 TRIM16 TRIM2 TRIP13 TRMT10A TRMT10C TSNAX TSPYL1 TTC4 TTI1 TTL TTLL12 TUBGCP2 TWF1 TWF2 TXNIP TYMS UAP1 UBA52 UBAP2L UBE2C UBE2E2 UBE2I UBE3A UBE3C UBE4A UBIAD1 UBLCP1 UBXN2B UCHL5 UGP2 ULBP3 UNC13D UNC45A UPRT URB1 URB2 USP47 VIPR1 VN1R5 VPS13C VPS16 VPS33A VPS35 VPS37B VPS45 VTN WASHC4 WDR62 WDSUB1 XAB2 XPO1 XPO4 XPO7 XPOT XRCC4 XRCC6 XXYLT1 ZBBX ZBTB10 ZBTB7A ZC3H8 ZCCHC14 ZCCHC3 ZCCHC4 ZFAND1 ZFYVE27 ZMAT2 ZNF22 ZNF503 ZNF516 ZNF532 ZNF717 ZNHIT2 ZW10 ZWILCH
